Paper: PMC13753226 (part 1 of 3)
Gene lists read by software from the paper's tables and supplementary files (Rummagene). Names were converted to human gene symbols, whatever the organism studied; row order is not kept.

Column: 12885_2026_16745_MOESM2_ESM.xlsx-NC_High_Proteins-Gene_symbol
Genes (803): SEC24C TSR1 BTAF1 ACSL5 SMC1A SUMF2 RMDN1 NCBP1 LIMS2 CWC15 KDSR COL21A1 GIT1 PDPR PAK5 PGM5 ATP2C1 RRAD GC ANK2 ITIH1 ATP6V1H YARS1 APPL1 LRBA SCARB2 JPH2 NTMT1 METAP2 AGR2 SLC27A2 EIF2D ATP6V1C1 C1GALT1 MARCKSL1 AMY1B GPAA1 CHMP5 PRNP VARS1 MACROD1 KLK14 DENND4A ABI3BP KRT17 RPA2 PYM1 DNPH1 XTBD1 BPHL PLXDC2 C5orf22 LIMCH1 IFIT3 TCEAL3 TRIM21 PSTPIP2 LIG1 SCAF1 PDCL3 TMEM132A PFKFB4 UTP25 CEACAM1 AMY2A SCFD1 DYNLL1 NEU1 RAB24 SIGLEC1 MYLK RGS10 HS1BP3 CHCHD3 KPNA2 RBM19 TBC1D8B DCAF13 CNPY2 ALDH1B1 TMOD2 ADH7 COL1A2 ARHGAP27 THY1 SEC31A VASN WDR13 MARK1 FAM50B PROM2 CPA3 FUCA2 PHLDB2 ECHS1 CYBRD1 TOR1B PPAN-P2RY11 PHC2 SEPTIN6 DKK4 WDR62 RPL34 HPN DES PAEP SLPI RPS6KA5 MMP8 EIF4G1 CTSA SPON1 NDUFA12 CBX1 CENPB HPX HDHD3 IFITM1 MARK4 TMEM223 FUS ARIH1 ZCCHC17 CD5L GOLGB1 EFEMP2 NDC1 KLK13 SNRPB2 HIP1 AJUBA DMBT1 TRIM56 CAPZB SPRR2A ITGB5 CDK18 MRPL50 SCAMP2 MED13 PRKDC S100A4 AFM SPATA20 SIPA1 DPEP1 CAT MRC2 UBE2V1 MLF2 MSRB2 PDIA2 NT5E RAB5A SRP19 RICTOR FBXO2 MYLK3 KIAA1191 TGOLN2 CTBS PLEKHA5 ANGPTL1 RMDN2 ALB CNPY4 MTFP1 NSF COL14A1 DDX19A LANCL1 TPPP3 MYO1G C3 STAMBP STK24 LUC7L2 EIF3I CHMP6 NT5C3A CIAO2B PIP4K2A MYLK4 MIA3 DCAF1 TBC1D2 APOC1 GMDS INO80C SRSF8 BCAR1 MYO18A VPS16 SAE1 OR10A2 STK38L CLIC6 PTGIS BGN PPP1R8 CARMIL1 PPP6C PTK7 MICAL3 CAV1 PPIL3 PGGT1B MUC5B ANLN MT-ND5 MYH4 MEAK7 SNTB1 SERPINA1 EHD1 WDHD1 PTGS1 EPS15L1 LMNB2 DDX17 SEC23A SKAP1 INA EML3 IKBKB KRT24 CST3 TECR CDKN2A FN3K CCDC50 FLAD1 TTC27 CANX PLAT HUWE1 MYH10 SAFB2 VPS4A SNRPN STK3 PDLIM7 ANKRD17 MYO1D NKRF PEG10 GORASP2 APOBR BOP1 IRF9 RHEB HLA-DRB3 MYH6 DNM2 LTBP1 GLB1L PIGR TMEM222 HLA-G NFKB1 POFUT2 CTTN NUP35 PTPA SUPT5H SCAF4 FBN1 PRPSAP1 COL6A3 PNPLA6 NHERF1 DNAJC9 FIS1 TMEM40 UQCRQ TTR ITGB6 C8G SELENOP CREBBP ACACB APOA2 ZW10 COL1A1 PLEKHF2 CAP2 EEPD1 DCAF7 UNK SGSH TPSD1 NOC3L KCTD8 CLUH LPP ADAM10 CD59 YWHAG STK4 MSMO1 JAK1 EIF4B IGSF3 MFAP2 PSME3IP1 CDK5 CCDC102A C4B_2 FREM2 COA7 DDX19B YTHDC1 OSBP COG8 OLFML3 MYOF NHEJ1 DCTN1 BABAM2 HNMT CCDC9 MYH2 FAM25G COG1 S100A6 CGNL1 PPM1A ALOX15B ARFGAP2 APOC3 PXDC1 DYNC1H1 SDE2 SPECC1 MYH3 DGUOK HEATR6 SPTBN2 SERBP1 FCER1G PCOLCE PLPP3 KIF5C UBE2V2 MT-ND1 SERPINC1 PLPP1 SULT2B1 RAB21 EPM2AIP1 C12orf57 SRBD1 POLB PSME4 PNMA5 CYB5R2 EIF4G3 FAM107B MYH1 CENPK SERPINA3 EP300 MRPS28 GDI1 NACA2 TF FCGBP TBC1D1 MAP2K1 FRMD8 EMILIN3 HSPE1-MOB4 USP8 WARS1 SLC12A6 PPAN DHX15 STAG2 CMPK1 VASP NEFL MRPL47 SEMA4B ASPN C9 NAMPT GLDC EMILIN2 HRG DAG1 PHLDB1 BCAS2 SCAF11 DCUN1D5 PPA2 WDR91 PPP1R37 COTL1 KIAA0930 DHX16 MOB4 ATP6V1B1 ASMTL USP15 KNG1 TNPO3 GGA2 EXOSC6 RPS6KA1 USP47 ARHGEF1 CLEC11A COA6 A1BG NDUFV3 MCFD2 LMNB1 GINS1 BCLAF1 RBM5 IPO5 SUSD2 FAM25A SRA1 PLIN3 NECTIN1 TRIP13 ADIRF DYNLL2 SPRR2B FIP1L1 PHPT1 SGCB PSMD1 AATF STXBP2 SCAF8 IFI44 MRPL44 PNISR PTMA PRPF8 PTGFRN HMGCS1 MYH11 LIPA BCS1L KLC1 COL6A1 OSBP2 ACTR2 GMFG MAGEA4 CDH5 CHIT1 RAB25 IMPA1 HINT3 MARS1 APOA1 PFKFB1 POGLUT1 AMY2B LEFTY2 COL18A1 SOD3 UBE2O NCF2 FYCO1 EIF5 MYADM MTDH RRAGD KIF5A CD55 WBP2 RFTN1 WDR26 CNOT11 GTF2F1 METTL14 CFHR1 HOMER1 FKBP10 DDX50 TP53I3 CDH13 CSNK1G2 MYO1B LGMN SYNRG PACSIN2 CLNS1A RNF170 NFS1 PANK4 PPOX DCK BCKDK NEFH CSNK1G3 PDXP AMY1C TXNL4A WFDC2 FXR2 MARK3 COL5A1 C4A ARG1 LSR MYH7 PTGES3L-AARSD1 AHNAK2 DCTN4 HNRNPH2 ARL6IP1 SYNPO2 PTRHD1 GLRX3 CD81 CDH3 COG2 PTPN7 SLC27A4 INTS13 NEFM VAMP8 PFKFB2 IFITM3 DDX42 MLPH FAP PRKG2 CCDC117 CFAP20 REEP3 EEA1 C1orf52 APCS LANCL2 SPRR2E CPT2 LIMK2 SH3KBP1 ORM2 ITGA5 ATP1B1 GBP1 BASP1 SORBS2 LAMC1 RAVER2 IFITM2 NMNAT1 PHKG2 HLA-DRB4 OAF SPTA1 TRIM38 MCU SPRR2G ALYREF GAPVD1 MYLK2 TRMT1 MYG1 C1orf50 RASA3 PPIL1 ZC3H11A RSL24D1 AMY1A GRIPAP1 HSPB6 PC C4B MOB2 COL5A2 PPP1R12C NELFB ZNF207 BDH1 GIT2 NCSTN OSBPL1A MRPL53 EXOSC7 STAG1 TRABD ATG2B DPT SEC14L2 GMPR2 OPTN DPYSL3 FMOD MTOR TNXB LTBP4 CD276 NR2F1 NAE1 PARVG EPHA2 COL2A1 MDC1 ACOT9 SLC20A2 EIF4E2 EPB41L2 RAB8B BYSL TUBGCP3 PPM1G NUP155 PSMC6 DYNC1I2 ZNF185 AGK KRTDAP CDKN2AIP EIF4A2 LRRFIP1 FAM25C SF3A1 MICALL2 FKBP15 BAG2 IFIH1 LRG1 RPS6KA4 SACK1B NHSL2 NOL6 TRRAP LLGL2 DUSP14 FCSK NDE1 GNAQ PSMD3 SMARCD2 DOCK10 CMA1 TENT2 EPRS1 PTPRJ CKB ACACA PARD3 NUDC GALM IPO7 AKAP9 ITIH3 TXLNA MESD NRP1 ECM2 SEC16A PAXBP1 UGT1A7 COL28A1 OGN GDPGP1 RAB27A HSD17B11 DNAJC7 GTPBP4 THRAP3 OLA1 COL6A2 PAPOLG RETN RBPMS RAB18 VCL RIGI RBCK1 NSMAF SPG11 NOP58 GYPC LAMA5 VRK1 NEDD8-MDP1 NHLRC2 PRKD1 CYP27A1 SYNJ2BP-COX16 RNF7 NR2F2 DCN BOLA2B SNCG PZP RRAS SPINK5 MBD2 CYB5B TBK1 RPL5 DUOX2 ELOA FABP9 SYNJ2BP ANKRD13A APEH NDRG3 GOLGA4 ITGA1 LSM12 RRM1 GAS6 DNTTIP2 SEPTIN11 UBE2J1 ANKFY1 MARK2 AGT SIN3A EIF2B1 QSOX1 TARDBP LPXN BOLA2 TMEM63A GSDME GNG12 ANXA3 COL12A1 RIPK2 TARS2 SPRR2D ENDOD1 RBM14 LBH AEBP1 RCN2 LSM14B LUM CSK ALPL HLA-DPB1 TARBP1 LAS1L SERPINF1 TP53BP2 KIF13A NAGLU TMEM245 STAU1 RNF40 ARHGAP45 HPCAL1 CALD1 CBL MPZL1 CFHR2 CTF1 PFKFB3 UROS FTO NFIA RPL32 PGRMC2 PRELP DCD PSMD5 PTPRF DLG1 PLSCR3 SDHAF2 P4HA1 ATE1 COL3A1 CP SNRPB ZNF579 PREB GALC RBBP4 ATXN2L UBAC2 CSNK1E FTH1 PSMB5 HNRNPLL RUFY1 ZNF428 ZC3H18 SAMM50 SMPDL3B ERBB2 TINAGL1 GOLGA7 ABLIM1 AARSD1 UBL7 TACC1 RANBP9 HAX1

Column: 12885_2026_16745_MOESM2_ESM.xlsx-HSIL_High_Proteins-Gene_symbol
Genes (804): POLR2A ATP5MF-PTCD1 RPL7 GSDMB GCDH AKAP17A RPL37A HINT2 ITSN1 CLIP2 ERMP1 GFM2 NDUFA2 AGPS OPA3 YOD1 RPL12 PIGS CILK1 F11R PSMB7 CPSF3 PARP1 RPL23A CCZ1 SPRR3 NFIB MT-CYB RPN2 IDUA SAP30BP QDPR NDUFV2 SPPL2A TIAL1 DERA UQCR10 LRRC47 PISD NUTF2 NAXD ARHGAP17 ESRP2 USP16 MTX2 CSNK1D TRIOBP MTCH2 MAP4K4 GSDMC ACP3 GOLT1B POLR2G TIMM8B BAZ2A CAPN5 SACK1D AKR7A3 SERPINI2 SLC34A2 ASRGL1 CAB39 SUCLG1 MPRIP RFC3 ATAD2 CRP PATL1 BLOC1S3 RPLP0 AZU1 TRIR TUFT1 DUSP23 PPP1R12A RPL26L1 PTBP1 CNKSR1 EIF3K KLKB1 ARPC3 UAP1L1 RAF1 PSMD14 DDOST CPD LAMTOR3 BUD31 FGFR1 SRP68 GSTK1 STAT5B PPP6R2 CDC20 STEAP4 COPS3 PI4K2A APOH RNF103-CHMP3 SLC4A1 IGF2BP1 HNRNPA0 DDX39B HEXIM1 EIF2B2 NDUFA13 TKT RABL6 HBA2 PTPRD RPL3 POLR1E ATP5PO UBQLN4 NOP9 NFATC4 UBE2L3 SPATS2L S100A16 MTMR3 CAMK2A IL18 PCYOX1L COXFA4L3 FAH RBM47 GNL3 SNRPE CDK4 NUDT19 CTSG TMX3 NSUN2 CDK9 ACTR3B ARHGEF40 LYPLA2 SEC61A1 ITGAX INTS4 AIFM1 XRCC5 MRPL19 MUC21 EMC8 GIPC3 RABIF DIDO1 RAB27B PGAM1 STX4 CPNE5 PIP4K2C EIF6 GM2A MICOS13 RPS25 KRT71 RAB6D MYBBP1A NIBAN2 THOC5 ADNP FECH THAP11 ADSS2 STAT5A UNC93B1 HAGH PIGU KLK10 DUT SLC12A2 SEPTIN1 CYBC1 SDF2L1 QRICH1 MUC2 RABGAP1 CISD2 GTF2A1 GBP4 RPL4 AK2 EEF1B2 MAPRE1 KYNU MTCH1 MAPK8IP3 ITPKC ATP5MF CAB39L ADD1 ADO NCAPG ABI2 TMLHE DDX56 HNRNPAB NAPRT BRD8 JCHAIN POLA2 ARHGAP5 SYMPK POLR1F ACBD5 LRRC40 ASCC3 THOC3 CD82 SORT1 TRADD TRMT5 FSTL1 SRRT PRRC2C ELMO3 SMARCC2 HDDC2 DNAJA3 UQCRH MANBA AGO3 ITPR2 TRIM2 FAHD1 RPL10L ISY1-RAB43 SLTM WASHC3 CBS UAP1 PDZD11 LMF2 BPIFB1 MTFR1L SELENOH CPXM2 MT-ATP6 BLVRA TXN2 PGAM2 AKAP1 SLMAP PPID FRG1 CRYZL1 DSG3 DHRS7B XPNPEP3 ATP12A KRT77 PIR WDR37 UBE2I MRPL12 INTS6 TMCO1 SELENOF POLDIP3 CD9 BANF1 FAM3C SRSF6 UFD1 OXR1 ICAM1 EIF5A HDAC6 MSI2 ACSL3 SAP18 CAMK2B FGR MCEE TCERG1 GLRX5 PI4KA TMED3 CNPY3 HSD17B4 DSC2 S100A14 USP4 DNAJB6 HBA1 COX5B NUDT5 PLP2 SSR1 MAP7 H1-1 HELLS IK ENDOU ENO1 COX5A PFDN2 SUMO4 MAT1A RPSA MRPL39 NDUFS4 RAB5B TMED1 SCOC MRPS2 HIBCH FYN AGPAT1 ACAT2 EPCAM ACAA1 NXF1 RPL35 LRRC8E PRRX1 MBD3 CYSTM1 EARS2 INTS5 TLE5 PPP1R3D CBR3 INPP1 MRPL40 TOR2A ADH1B QNG1 MRPL14 TOP1MT ANKRD30A PRMT3 HMGCL NCDN MMAB MCMBP OSTF1 PRPF31 NAA30 PGD PSMA2 OSGEP CPNE7 SPAG9 MED30 VMA21 CD47 SLC25A5 TXNRD1 BLK BTF3 FMNL2 HADH GTF2I H1-3 EXOC1 PTK2B HNRNPK MFN1 VAMP2 CNDP2 NUDT3 DYNC1LI1 UGP2 METTL17 SULT1A1 KRT73 H1-4 VTI1B CDH1 SEH1L SRSF12 ACP2 SVIL RPIA AKTIP MT-ND4 NCOR2 PSMC1 MOGS RPS15 FOCAD CLCA1 RPL26 RDH12 PPP4R1 C11orf68 COMMD3-BMI1 ESYT2 PLCG2 H1-2 PTPRS FGFR3 ARPC5L ANKRD30B ABCD1 PPIG HNRNPA1 LZTFL1 COPS4 LPIN3 MUC1 RBMXL3 MRPS34 ALDH3B2 NME3 ATAD1 FIBP PRODH NDUFS3 IFIT5 SMPD4 ITPRID2 PTDSS1 RPL36 SIRT3 ECE1 EPS8L2 OSBPL8 STOML3 CREG1 KEL PDCD5 MMP1 NDEL1 AHSP EMC4 TGM1 ELP1 FKBP1B DPY30 JMJD6 RSL1D1 SDF4 ACOT8 ABCB6 NRBP1 ACSF3 AUH TRIM33 RPAP1 TMTC3 VPS35 NPL RPS4X MSH2 NAA16 ZFPL1 MRPS31 ABCF1 SMU1 ERBB4 CPNE6 RPS28 COG5 RANBP3 GEMIN4 CCDC43 PNMA1 PTGES SDC1 PBX3 DHRS3 CSTF2 STAT4 CYFIP1 UBP1 MMUT STX11 DDX39A SERPINB8 ALDH3B1 UQCC2 SNX9 CANT1 KRT13 DST TRIO PIGK CAST PRTN3 USP11 MED12 CHMP2A WASF2 KIAA2013 SUMO3 TUBGCP2 LRRC8A SMG1 TJP2 NDUFS6 ISCA2 GALNT5 NMNAT3 IL1RN SMARCA5 PSME2 CDKN2C KRT1 SNX6 RBFOX1 TRIM22 C17orf75 SEPHS2 SEPTIN2 YME1L1 CEACAM7 TRIM25 RAD21L1 CLIC3 KRT15 GIMAP1 HBD PPP2R2B HNRNPA2B1 METTL16 EHBP1 SNRNP40 PYCR3 PYCARD ARHGEF6 USP39 FEZ2 HMGCS2 GSR ATP8B1 PIGG ATXN3 KRT2 KRT74 WASHC5 SEPHS1 RGL2 PYHIN1 ERC1 CBR4 RPS9 PTPN6 BTF3L4 RPL23 GCC2 NXN TRA2A RBFOX2 PLCG1 MYO1E UBXN4 MSRB3 SEC61B PTGES2 FGFR2 OGFR UBE2L6 ARFGEF3 CNOT7 TMED9 ERBIN RPL17-C18orf32 MGST2 CACTIN MYD88 RBM12 AHCTF1 TANC2 DNAJC5 RPS6 CNOT10 MPO IPO9 BRD2 CHMP3 NAAA ELANE MYO1F NTAN1 AGPAT5 DOK3 LAMTOR1 NDUFAB1 SNX12 CMIP SHOC2 PPFIBP2 CDK20 ACBD3 SLIRP INPP4B RTF2 RPL3L COG3 TNIK DLAT PFDN5 COMMD3 TOP1 CD14 TCF25 ME1 EMC7 GID8 PSPC1 FAM162A DNAJB11 ABCB10 YBX3 KIF21A FBXO7 STX16 ARHGEF12 DOCK6 SP140L RAB3D ESRP1 BPGM SPI1 VWA5A ALDH18A1 NDOR1 NR3C1 CDK3 LYPD3 KIF11 RPS7 SF3B2 PATJ USP14 SMC6 KPNA1 TASOR MRPL58 CALML3 TXNIP CC2D1A PROS1 BIRC6 MAPKAPK2 CA1 TLN2 NEK6 FLII BRAF GSDMA FGFR4 RPS23 CYC1 RTCB SRGAP2 PBX2 KATNAL1 AHDC1 MAGED1 AKR7A2 DDX21 HNRNPA1L2 RPL17 ISY1 MAGED2 CCDC51 SRI STX12 SF3B6 NDUFA5 RPS4Y2 ADPRH CDYL ATP6AP1 ATP5MG SUMO2 S100A9 NIT2 GSK3B MRPL24 HNRNPC SEC61A2 SSR3 MAK PSMB4 MZB1 NRIP2 CASP10 COX4I1 NOB1 OSBPL5 PRXL2A BNIP1 IRAK4 MUC4 BLVRB HDHD2 GNPDA2 RAD23B FMNL3 GINS3 SNRPA1 CDC23 CAMP UBL4A SRSF7 TRIM28 BCCIP FLOT2 AAMDC MYCBP EIF3H SULT1A2 STAP2 TBCD SNAP23 NALCN CPSF7 PDCD4 CA8 UBE3A CRNN KRT222 MTMR6 RFX5 COPS7B MRPL49 WDR44 MUC5AC VPS29 CPNE4 GMPPA YBX2 KRT12 TOLLIP LPCAT2 AKR1B10 NUDT16L1 PDXK PRPF38B SELENOT SELENOO MRC1 VSIR ARF6 ATG4B TBCEL RAB6C ZFAND2B MAP3K6 PKP2 RNASET2 TMED4 MAIP1 PDS5A RBM33 ARHGAP30 TXNDC5 SNRPF PUF60 SBF1 OSBPL9 RELL1 PSMG2 HNRNPR TAX1BP3 HBB DNAJC10 COPS2 S100A12 TRPM4 CARNS1 RAB3A DHRS11 KRT19 CYP51A1 ARHGEF7 DNAJC1 LGALS3BP YIF1A GPX8 RPS8 AMPD3 CCZ1B LSM6 TNS3 PRKCB LBR ASPSCR1 IGFALS ABTB3 CPNE9 ANGPTL2 NDUFB4 MRE11 RAP2A USP10 NCOR1 UBAP2 HNRNPDL DGLUCY NGLY1 HK2 UBQLN1 ELP2 KRT4 KRT20 COG6 FANCD2

Column: 12885_2026_16745_MOESM2_ESM.xlsx-CC_High_Proteins-Gene_symbol
Genes (1312): SEC23B FLT1 TBL1Y ZC3H15 EFTUD2 ARMC8 MYO3B ATP2A1 NOL3 SERPINH1 ECH1 MIF ZNF346 SYNM PEF1 IDH3G LGALS7B AHCY CLSTN1 UFC1 L2HGDH ACTN1 ENO2 ERI3 POLR2J NAV1 FBN2 CAND2 DHCR24 MFSD1 CTSZ RAB13 KRT76 GZMM PGM1 TMED2 MINPP1 EIF4H LAMTOR4 IDH3B HASPIN TRAPPC11 UBE3C MCTS1 SPARC AGTRAP FOXK1 SH3BGRL3 LZIC S100A8 SPRYD4 BBLN KIT HIP1R RAB2A SYNPO CARM1 TJP3 RTCA MMP10 AGO4 PRKAG1 RGPD6 TBCE ITCH CAPZA2 DUOXA1 FKBP2 GPC1 ACTA1 IMP4 FKBP7 HLA-C JMJD7 GIMAP1-GIMAP5 CKMT1B NDUFB5 ABHD16A TSN MED15 RBP7 ATP5ME CORO7-PAM16 CHI3L1 EVL AXL RPA3 KRT32 ATP6V1G1 TUBB3 PDGFRA HEBP1 MRPL1 UBE2R2 EBNA1BP2 NUBP2 FNTA EMC6 PRRC2A FRZB OSTC NUDCD1 CD5 RBMS3 FN1 PPP1CC SET LSM8 ATP5F1D ATRX EPHB4 GYS2 PPIAL4G KRT85 SFRP2 GLTP CDV3 EEF2K ORM1 GTF2IRD2B PHF23 LCK PTPN13 PRMT5 RHOC HSPE1 DNAJB9 ATP2B4 IRAG1 RGPD4 NOMO3 PLCB2 COPG1 RAB4A FMNL1 TATDN1 PRSS3 SPTLC2 PABPC3 ARHGDIA ADA2 RHOA PPP1CA CYRIB NPEPL1 GGCT SYAP1 ITGB1 KPNA5 PLOD1 XPNPEP1 CEBPB RBBP7 SMAP2 PDLIM4 CLPTM1L PPIL4 MAP2K4 CDC42EP5 MOB1B FIGNL1 NCK2 ARID1A PUM3 NAGA RGPD1 PTPRA KRT14 MSRA MX1 ERG28 PALLD GRSF1 NLK RBP1 NIF3L1 RPL28 COL15A1 ANXA8 GFPT2 CASP3 RPL38 AP2A1 CTSC FBL RGPD2 RNF213 PIK3AP1 BCL2L1 CD48 SRRM1 AKR1C1 BTN3A2 VPS8 PDIA6 LBP CUL4A PHLDB3 PFKM RAB23 RAB31 PPIF FCHO2 PPP2R1A KDM5C ACP1 ABCD3 ANKRD44 URM1 MAPK14 MRFAP1 RNASE3 WASHC1 PAICS ISG15 SFN XAB2 ANXA1 TSLIG3B CTNNBL1 INTS2 GATM PLS3 SCCPDH DTNBP1 DENND2B S100A7 CORO7 SGCD GIMAP8 ANAPC1 IFI35 SNRPD1 VWA1 HTATIP2 YTHDF3 LMAN2 UBA2 MX2 DDB2 PROCR PKP3 CNOT2 ASNS FN3KRP ABHD11 ARPC1A HBM DDX60L RPS20 RPS10-NUDT3 EPHB3 IL36G CCNB1 PIK3R1 CTNNBIP1 YWHAH RIN1 LUC7L SDCBP2 WDR12 FXN KHDRBS2 NCAPD3 TUBB4A FANCI MID2 ZFP42 BCAT2 MPDU1 TRAPPC3 EXD2 SCRN2 ACTR10 PLEKHA1 MPV17 USP48 EXOC8 HP1BP3 RDH14 SSR4 RBM26 MPST MYL12B RANBP2 TAP2 DIAPH2 RBMX PCYOX1 CARS1 FLNC SWAP70 DHX8 TRAPPC4 PURB EPHX2 MIOS NFKB2 HM13 RPS2 RPRD1A SMTN TCOF1 DRGX KRT16 WNK4 ADIPOQ PCYT1A TRIM5 ZNF512 TOMM34 GSK3A GIMAP5 MRPL48 PDCD11 PLGRKT CSTF3 SUGP2 DHRS4L2 U2AF2 CFL1 APOO ACSL6 MMP11 TRIM29 ADH1A CD177 TOMM22 TOM1L2 GNA15 C1QB CMTM6 SNX3 AGO1 ABCC5 SDR39U1 HSP90AA1 GTF3C3 PDAP1 CTIF CHMP4B PTPN11 TPT1 CAMLG NAB1 AAAS FHOD1 SLC27A1 GCA RAB2B CCT5 DTNA SMAD5 TAGLN2 GTF2B MAP2K3 CYBB ARSD GRK2 THYN1 PLXNA1 PRR15 CLTA PPP2R1B LARP4B MSN NRP2 ACP5 RAC2 ICAM3 CKAP2 RP2 TM9SF4 MYL12A SFSWAP RAB38 EML4 FBXO6 AGFG2 GET3 ERP29 HSP90AB1 UBE2D3 TAF6 GALK1 PARVA DDX47 HLA-DPA1 RPL8 ACTG1 DHX9 SLC25A18 UBIAD1 ERCC6L PSMC2 DCTN6 CEBPZ BICD1 RPS24 PPP5C PLS1 MIDEAS AHSA1 HSPA8 KLC4 SERPINB10 DPYS NUCKS1 MAPK13 DAB2IP KIFBP TCAF1 YIPF4 FLT4 TPI1 CALU TMEM165 C1orf116 KANK2 ALPG ACTR3C WAC TBL1X KLK11 ZMPSTE24 FUT5 CSE1L CDS2 PAPOLB ACTA2 RIPK1 PDLIM5 TMOD1 CYFIP2 PPP1R7 ACOT13 STX8 LCMT1 PIN1 UBE2Z CRYBG2 KPNA4 C6orf47 LDHA PGLS MYO9A SDSL CRYBG1 GALNT2 MOCS3 DOP1B CPNE2 HMCES UACA AP1S2 SIRPA ACOT11 GGA3 POLDIP2 KRT3 GRB7 AP5B1 MDH1 SRSF10 LYPLA1 VAPA WDR1 NAA25 KARS1 TRA2B PMPCA CDIPT NCBP3 HSPH1 ADPRS NAP1L1 DCTPP1 MEF2D PSMB3 FASTKD2 CFAP298 LAMC2 MRPS16 SPTBN4 SH3PXD2B SNW1 ACYP1 ACTC1 OS9 KIF1B CEP170B UBE2D2 RGPD5 DEPTOR EIF2S3 CTHRC1 OGA MRPS12 NELFCD RENBP MT-CO2 ALOX15 ILK FSCN1 HMGB1 IMPA2 TTC9C EXOSC8 DCAKD GLT8D1 EIF3B TPBG IRF5 PRKRA DDX3X WIPF1 COPS8 MTA2 KGD4 PYCR1 EXOC2 ARHGAP4 BKGD KIF4A UPF3B TNC CES2 VCPIP1 EI24 PDLIM2 DDX5 LAMP1 MAN2B1 KDR ALKBH7 KPNA3 PNPO KDM1A DNAJA2 HTT ADAMTSL5 HKDC1 NUP93 RPS17 TAGLN SCLY NOSIP PDCD2L DRG1 PLCL1 CTNNA2 PTGES3 LAMP2 ELAC2 RSU1 SEC24B ARFIP1 POLR1B EEF1A2 THEMIS2 TBC1D15 LGALS7 NRM PABPC1L2A WDR18 ARHGEF2 ROBO2 PPAT RPRD1B DNAJC13 TPM2 KDM2A THBS3 TYMP PFN2 CALR CEACAM8 FTL PPM1H FKBP8 EPX ARMCX3 RPS11 HCLS1 CHID1 RNF181 PRAF2 TACSTD2 MIEN1 ADA RAP2C AP1M1 SRP9 RDH10 RAP2B CDC26 CORO1B HTRA1 S100A7A DAPL1 MTMR1 TBCB CMPK2 CUX1 P4HA2 MSH3 ALG12 SNRPG ACTL6A RNASE2 PYGL SRSF1 DPM1 RPL30 VMA12 GMIP IPO8 VPS52 PLEK2 MTHFD1L SMNDC1 ZBTB20 PLCD1 CFAP99 GNPAT APOC2 HADHA PLD1 ALPP DDX18 GLYR1 CORO1C MRPL28 SNRPA CSTF1 GALT SNRPC KRT38 TSPAN14 POP1 CASP6 GAN ACTG2 ARID1B ACOX1 SRGAP2B GOSR2 STMN2 ARFGAP1 DDX54 TAF15 PEA15 RBSN TTC22 FOLR2 SH3BGRL PCBP3 ACAD8 STXBP6 CPXM1 PPIA PRDX5 DAPK3 ARGLU1 ALDH4A1 MAP3K5 HMCN1 PEX5 KPNA6 DOCK4 CEPT1 ISG20 UROD RBP4 PPP1R12B HAPLN1 TMEM109 TBC1D17 DNAJC8 ARHGEF17 ATP2B1 TTC39B TM9SF1 S100A11 PPP1R21 TPM4 PPP3CC PTK2 DUOXA2 PFN1 ELMO1 FHL1 NBAS S100A10 AP3S1 FAHD2A HLA-DQA2 MAPK3 CLDN3 UBE4B COMMD6 COBLL1 PKP4 STK11IP TNS1 EIF4A1 CARD19 TUBA1A RIT1 GP1BA S100A2 MED24 EEF1A1 RFC1 ANP32E PSMD7 PAK3 PXDN IARS1 GGPS1 IGF2BP2 GPRC5A CNN3 SMAD3 BAG5 HPGD TAP1 MBNL1 RDX SPR STAT1 ITGA8 GON7 WWP1 ACTL6B USP24 RNPEP CD163 WNK2 ARRDC1 SMARCC1 ZFYVE19 EHHADH PRP4K EIF4E CDC37 JMJD7-PLA2G4B TTC38 SEC62 DNM3 ACTBL2 HDHD5 TNIP2 GSDMD TMEM256 UCHL5 C8orf33 MGST1 TUBA3E HDGFL2 RPS5 JPT1 PRMT1 DCUN1D1 CCNL1 ATP6V1C2 AURKB GALNT12 SRC TXNDC17 EIF2AK2 MFF ACAP1 AKT2 CEACAM6 MOB1A RAD50 DBI ITPR3 DERL1 PDLIM1 MYL6 PNP U2SURP TMPRSS2 PDLIM3 CMAS PABPC4 BAZ1B ISYNA1 MRPL54 APLP2 APMAP ST14 FYTTD1 CSNK2A2 PDHA1 PRPF3 LXN PGM2L1 TDRD7 ALG3 PSMB9 PPP2R5C LMCD1 CLASP2 KDM5D CCDC22 MIX23 TRIP6 LETM1 NCCRP1 SYTL1 PABPC1L2B PPP4C FLT3 PMP2 HARS2 NOMO1 TSPYL1 VPS33B KRT79 JUNB NUP205 AK4 RHBDF1 TRIP11 REEP4 VPS26A RBMS1 INTS14 RANGAP1 ASPH SQOR NECAP1 VPS35L DNASE2 SLC12A5 AKR1C4 H3-3A SHBG ARL3 ACOX3 RBM10 SH3GLB1 PRPF39 APP SUMF1 SMAD9 TXNL1 CARD8 FAU APTX H3-3B RABEP2 SMAD2 DSC1 CACYBP SSH3 LCP1 DDI2 BZW2 SOWAHC TCF20 PGAM4 MON2 SLC67A1 GATAD2A ENTPD1 SLC2A5 CAPN2 SCPEP1 ANAPC4 TK2 NOL9 PSAP SP100 TPM1 ENO3 GTF2IRD2 TAF7 PRKAA1 ITFG1 CLPB CAP1 RGPD8 TANC1 CYTH1 PSMF1 CDK7 SCP2 SLC2A1 BTN3A1 HEATR5B DDTL ANKRD35 FAF2 KRR1 HSPA12A TTC4 RAB7A CRIP2 BLMH VKORC1 NUDT15 RGS19 ADAM28 GMPPB THOC2 GET4 NUP98 PEX3 GNL1 ARHGDIB HEATR5A SPART SLC25A12 HLA-DRA ARF4 SH3BP1 COIL ETFDH PCP4 YEATS4 RAB32 NPC2 LIG3 CPNE1 DPM3 GPX1 QKI TAF4 SAMD9L BPNT1 TMEM259 RPL27A RHOB PPP4R3A GYG1 MRPS17 PSMD13 FNTB CKAP5 MAK16 PLEKHO2 NFU1 CNOT3 FADD SEC14L3 CTTNBP2NL COL8A1 TSFM PCBP2 DCTN3 HNRNPH1 VWA2 FKBP3 MLLT1 RCC1 STAU2 NOMO2 MRI1 RPS12 ENPP1 GGA1 MRPL43 DHTKD1 TOMM40 RBM23 PRUNE1 HMGB3 UBA6 CHURC1-FNTB FYB1 SLC25A22 DDR1 CNN1 DPY19L1 COLGALT1 SENP3 SLC3A2 RRP15 PARN ATP2B2 TBC1D10A YLPM1 ELMO2 CS CDC42 B4GALT4 ENOPH1 GLRX HSPD1 ATG3 DRG2 PPP1CB SNCA PMF1-BGLAP RAD21 U2AF1 ARFIP2 TMBIM6 FKBP4 MTAP HSPA5 NUFIP2 ANKLE2 TEX10 DICER1 WDR47 TRIM3 PSMB2 PLOD2 RAB3GAP2 PCYT1B FERMT1 ANXA8L1 CYTH4 ABCC2 FARSA PPA1 CKMT2 TGFBI RMDN3 ITPA IFI44L KRT78 EEFSEC CDK11B EMC1 PI15 SLC16A3 OCLN CRYM WBP11 ETFA KIF1C RAB43 PARD6G PTPRU BNIP2 ACTN2 APOBEC3A BRAT1 KIF2A ISCU TRMT1L TUBA1C YTHDF2 RALYL RPL7L1 SEC11C CTPS1 CFAP251 TBCA ETV6 SRGAP2C APRT PFKL KRT5 PHGDH DDX31 ACTB LAMA4 GOLGA3 CSPG4 GOLIM4 LRWD1 CZIB MCAM LACTB ARHGAP29 HLA-DQB1 THOC1 GAA KANK3 MKI67 PARVB OASL NUP160 MRPL52 COMMD8 EIF3F PLSCR1 GNS CDK11A ERC2 PAPSS2 CDH11 PUM2 MBNL2 PPIC SLC25A20 ZFAND6 U2AF1L4 PSPH PGK2 ZC3H13 STMN1 NME2 GYS1 IGF2BP3 MTHFD2 PSMA1 NECAP2 TMEM167A VBP1 LCLAT1 RAB5C LCP2 MOCOS MRPL18 VPS45 GALNT3 NME1-NME2 NQO1 SKIC3 TRAPPC9 GPALPP1 NF1 ABRACL MYL9 VSNL1 IKBIP TMEM205 HDGF GRHPR AP1G2 ACADSB NDUFAF3 GPI PREX1 STRIP1 ARPIN GBP7 THBS1 ITGA11 CLC NCOA5 TAMM41 AMPD2 TSPAN1 POLR2J3 PTPRCAP TP53RK MRPL13 GTF2H4 POLR1G RAC3 UBE2D4 TUBB8 PSMD9 CSTA GLMN DDX46 CELSR2 PTBP2 SMAD1 RAB6B AGO2 UBR4 CFL2 HAT1 PGK1 CTNNA3 SLC9A6 CYSRT1 UGGT1 MFAP4 APOBEC3A_B HSPBP1 LDHAL6B SERINC5 ARL2BP ITGA2B SLC25A1 SEC24A RGPD3 INPPL1 COG4 YTHDC2 DENND4C CPOX PPP1R9A NSDHL YES1 WWP2 RAC1 HMGB2 OGDHL MTIF2 DOK2 DKC1 NUDT1 HGH1 STRBP ACTN3 PSMG3 EDF1 C4BPB AP2A2 RPS3A TOR1A POLR3A C8orf82 NAA50 ATL3 ELAPOR1 COMP FERMT3 SNX17 NLN FDPS PLCH1 MRPL41 PLD3 PALD1 VAPB DNAJC17 ACTN4 FEN1 PPP2CB TMSB10 ADH5 DHRS4 PPP2CA NUB1 EIF2B5 GBP2 PSMD10 SURF4 CCT8 PSMB1 MMP14 PSMA5 BOK NEMF PITPNB HSBP1 WDR77 TSC22D3 FABP4 PCIF1 TXN OAS3 PFDN1 DHX30 SLC30A9 SNAP29 COPS5 NIP7 CLASP1 RPL21 TAF2 PPP1R9B CSRP1 NIPSNAP1 AAK1 SLC25A3 TRIM26 CAPZA1 PMF1 PSME1 NCK1 PSAT1 LAD1 DRAP1 ELMOD2 DHX38 USE1 MTHFD1 VPS33A MIA2 PPFIA2 KRT37 ENG WDFY4 ABI3 ZFYVE21 TLCD1 APOBEC3B EIF2S2 GGH ATP2B3 VPS39 GTPBP1 CELF2 UBAC1 ALDOC ALG1 STAM2 OGDH THBS2 H1-5 LSP1 SPC24 ELN IMP3 ARPC4-TTLL3 FUT3 RPL10 DDT INPP4A CD2BP2 FBXO22 KRT36 NUP62 TMEM65 KRT75 SCYL1 TBC1D13 RPS21

Column: 12885_2026_16745_MOESM3_ESM.xlsx-HSIL_vs_NC_Top100-Gene_symbol
Genes (100): NEFL ALDH3B2 PTBP1 SNRNP40 COL3A1 MAP7 APPL1 DPT SNX12 APOBR COL1A1 FOCAD RPL12 WASF2 ST6GAL1 ALDH18A1 ECH1 SLC25A3 S100A14 KRT19 LPCAT2 DCN IFITM3 MDH2 MRPL13 PPAN FABP9 S100A11 ARHGAP17 ARHGEF7 SERPINB10 DOCK10 CTBS RPSA TRIM22 KIF11 NAP1L1 PGD RPL7 PPAN-P2RY11 PTGES2 PABPC4 GAPDH TPM2 OGN SF3B2 F11R MSI2 CPOX PPIF NCOA5 HNRNPAB IFITM2 AHCTF1 MAT2A TBC1D15 PARP1 GALNT2 FLOT2 MYH11 MOB4 HNRNPR ALDH3B1 BLOC1S3 SGCB PSMD14 RTCB SERPINI2 CNPY4 FLNC CAB39 RRAD AHNAK2 RPA3 LSM8 HSD17B4 KRT5 NECTIN1 RPL4 SLC25A5 ASPN ADIPOQ DDX5 EIF3E GDI2 KIF21A TAGLN HNRNPA1 PSME2 RPL23 FBXO7 PIN1 TMEM245 CBR3 CYFIP1 VARS1 UBE2I ENO1 SFN CYFIP2

Column: 12885_2026_16745_MOESM3_ESM.xlsx-CC_vs_HSIL_Top100-Gene_symbol
Genes (100): ISG15 ATP2B3 COA6 ATP2B2 BCAT2 NDUFS4 ACTA2 JCHAIN COLGALT1 FBXO6 ARFIP2 PXDN MMP11 CTPS1 RPS23 PDLIM5 FABP4 DAG1 ACTC1 MYH9 MX1 EIF5 APLP2 ACTBL2 DOCK8 XPNPEP1 PFN1 POLR2E ITGB6 EPX SERPINB10 ACTN2 PPP1R12C PLS1 TATDN1 BRAT1 PDLIM7 RAB3GAP2 PGM2L1 PTPRS DUT PALLD PCP4 TPM4 MKI67 ALDH4A1 MTMR1 ACTG2 FHL1 TTC4 COPE PGM5 STK24 FN1 SNAP29 SNRPC ACTN1 CNN1 TPM1 WNK4 ALOX15 C9 MUC5B ITGA8 PARD6G ALDH1B1 PPIL4 ADD1 CKAP5 ARHGDIA SEC16A MYL6 MOB2 CSRP1 MMP14 TAGLN SENP3 MYH11 MUC2 DHRS4L2 DES MMP10 FLNC RCN2 ATP2B1 GGH REEP4 RAB24 ACTA1 MYL9 VCL THOC2 PGK2 MRPS12 PPAN TPM2 PPAN-P2RY11 PGK1 CALD1 SDHAF2

Column: 12885_2026_16745_MOESM3_ESM.xlsx-CC_vs_NC_Top100-Gene_symbol
Genes (100): ISG15 LSM8 HMCN1 ECH1 SF3B2 LDHA CNPY4 RPS12 FN3KRP RPS3A HSPA8 PPP2CA IFI35 HEATR5A GYS1 DCN MRPS12 CTBS ACTL6A HNRNPA1 TOMM40 COPG1 PABPC4 APOBR ENO1 PSME1 COL5A1 SFN PSMD14 TMEM167A TRAPPC4 RMDN3 DDX56 TMEM245 P4HA1 PGD PSMB3 GDI2 SEC24C MTHFD2 HNRNPA1L2 EEF1B2 RPL8 SERBP1 SLC25A5 F11R PCBP2 ARF5 MTHFD1 ENO3 NCAPD3 NIF3L1 TXNDC17 DOCK10 SGCB INPP4A PPP2CB PRUNE1 TRIM3 ARGLU1 PAK3 NCAPG ZBTB20 CAB39 PSMA5 CYFIP1 NT5E AGR2 PABPC3 RPS4X DHX9 DDX5 CNPY3 ETFA HTRA1 RAB13 CS HSPE1 RPL4 KIF11 EEF1A1 DDX60L MUC5B CAP1 DAPK3 FKBP1B KARS1 SLC25A6 SP100 S100A11 NCKAP1 GPI EXOSC8 MAT2A UBXN4 UGT1A7 FCER1G STAT1 VARS1 GRSF1

Column: 12885_2026_16745_MOESM4_ESM.xlsx-CC_vs_HSIL-Gene_symbol
Genes (1132): DCP1B COPS8 LIMK1 TRMT1L GGH APPL1 MATN1 MUC4 OPA3 AMPD3 RNF40 ZNF800 NUP210 ARRDC1 C1QB PALLD S100A10 YWHAH KCTD8 FBXO7 H1-1 PDLIM2 MX1 TBCB NOL3 UACA TM9SF1 PPP1R12A HSPH1 CFAP20 SEC16A POSTN GSKIP CMBL RPS6KA3 COBLL1 TIAL1 H3-3A JUP CASP3 NOP9 CRNN RPL3L NNMT XPNPEP1 NPTN TRAPPC9 KRT4 TOR1B RPL34 PYM1 ADH1A COPS7A PNPO APCS EMC8 CSE1L DAP3 TAX1BP3 ABHD14B ELN ATP2B2 ELAVL2 ANKRD17 FHL1 MLF2 ATRN PUM1 ITSN1 HSPE1-MOB4 SFRP2 GTPBP4 ITIH2 APOA2 SLC27A1 RRP15 HELLS IPO8 KANK3 RAP2A GAS6 CKAP2 TK2 RPS11 SLPI HAPLN1 BYSL ENOPH1 CD40 AGPS UBE3C UTP20 FERMT1 HSBP1 PFKM NEXN ACTR2 SET LDHB DPYS GALNT12 ASCC3 ELMO2 MPHOSPH8 NCOR1 OTULIN MKI67 IKBIP ZFYVE19 SELENOS RBP7 PPP1R14B APOC1 SSH3 CD5 PIK3R3 MRI1 CENPF ZNF346 APOBEC3A SLC2A5 DCTN4 TBK1 BRD8 RRM1 NHSL2 ARHGDIA WWP1 FABP3 MDH1 FBN2 BID TRIP11 ACTB GTF3C4 ADIPOQ DOCK8 ANKLE2 ACAD8 LSM6 EXOSC2 KIAA0930 DOK3 DNTTIP2 YWHAG IFITM1 GLDC PRKCB PDLIM1 MRPL40 NDRG1 GIT1 PSME1 RPL37A AAMDC ACAP1 HDHD3 DPYSL3 PTPRS IFITM2 TIMM8A SEC14L3 SGCD TPM4 DNPH1 DDX60L ME1 C1QC HAGH RAD1 LBP RAB3GAP1 H1-2 ALDH3B1 ITPA HNRNPR CCDC80 RDX SHOC2 SLC4A1 NELFA YLPM1 TATDN1 ACTA2 PPBP BUD31 DDX47 IRAG1 HTRA1 C1GALT1 ZFYVE21 UTP4 INTS9 TBC1D13 CPXM1 STK24 GIMAP5 TMEM167A AAK1 PLOD1 PPFIA2 TARDBP BLOC1S3 PPIA ALKBH7 MYBBP1A COLGALT1 MAP7 COA6 CD68 MRPL50 CMSS1 DBI NPC2 DENND4A RRAGD MMS22L CRIP2 TTR HS1BP3 GRK3 KLK13 PSMA1 CDIPT ARIH1 FSTL1 PCBP3 DDX54 COA7 TMBIM6 RAB3A AHNAK2 ARHGAP4 PLP2 FBXO2 MYL9 SPTA1 ERBB2 FYCO1 GTF2IRD2 NMNAT3 PGRMC1 DEPTOR UROD TCOF1 PFN2 SOAT1 PROCR CPXM2 MIDEAS RNASET2 CD163 MTOR TSG101 TMLHE FBXO6 TINAGL1 ARL2BP SERPINB10 WFDC2 DDX17 CKAP5 SRP54 SNRNP40 SIRAL2 MSMO1 CRTAP VAMP2 GNPAT MARK3 SDCBP PGK2 HBM RPRD1A ACOT11 DYNLT1 HBA2 GET4 PPP1CC DHTKD1 DHRS3 AZU1 FCGBP NAT10 EXOSC9 ELMO3 DOHH SEC61A2 RAB6C PTGFRN ISG15 DNAJC13 ARL3 CFL2 PRKAA1 MAP3K20 MMAA SDHAF2 TM9SF4 CHMP2A TP53I3 DCTN1 SCAF8 ASPN TGOLN2 SIGLEC1 GID8 CARM1 MLPH OS9 ABHD12 PPP3CC RAB4A SCARB2 NID2 RANBP3 COL16A1 BCL2L1 PPA1 PRELP CUL1 METTL17 MTCH1 JMJD7 ETFDH DHRS11 PPP1CA EEF1A2 UBAP2 CLIC6 ALDH2 RAB2B PRUNE1 VASP PPIL4 PSPC1 UCHL5 C8orf33 PSMD11 TMED3 USP4 WBP11 ZBED1 SCAF1 DMKN H1-4 ELMO1 HNRNPC SCLY RFX5 EXOSC8 FARP1 GTPBP1 MEF2D TRA2A MRPS16 ZNF638 WNK4 ARFIP2 GOLIM4 FMOD PFDN1 NTAN1 RAB18 GOLGA7 ITGB6 EFHD1 CYCS TRIP10 ASAP1 MARS1 IFITM3 MAPK1 IREB2 ATP2B1 APLP2 CORO6 HEATR5A PHACTR4 DNAJA2 ABCF3 MUC5B IPO7 WAC QKI ACTN4 ISG20 GTF3C3 ITGA8 KRT12 KIT RPL7 FAM107B CARD8 PCP4 NAAA RPS23 PLD3 TTC27 PPP1R12B ELP2 GPI SEC31A CALD1 FOLR2 ATP6AP1 IMPA2 HDGFL2 RHOC PPP1R12C ACTL6B CAT PFKL GTF2IRD2B JPT1 MX2 EXOC2 FERMT3 KRT1 ATP6V1C2 ACOX3 ABCD1 KPNA6 ITGB7 RASA3 FANCI CAPNS2 RAD50 RIT1 SGCB RAB14 OPLAH URM1 YKT6 TBCD RFC1 AGPAT1 THBS1 SLC27A2 VCL PRKRA LAMTOR4 ENG RSU1 GABARAPL2 DHRS4L2 HIP1 NCBP1 TUBGCP2 IRF9 EIF1AX VKORC1 QPRT ARID1B CROCC2 PC PRG2 TIMP3 ILK APOH BPIFB1 DDX46 BAZ2A MAP1B EPHX2 SHBG COL8A1 EIF5 COMMD5 SERPINI2 MYO1E FLT1 SBF1 ITGA11 PGM2L1 LCLAT1 CAPN5 TGM1 SLTM HPN AACS RPS17 QTRT2 RNF170 CDK18 INPP4A DCXR MMP11 BORCS6 DOCK4 CAND2 POLA2 MTMR1 PPFIA4 POLR1A BPNT1 NDEL1 CARS1 LSR CD63 SSR4 ATP8B1 CDC42 LY6D NDUFA12 JCHAIN CIAO2B SCYL1 SLC38A2 ASNS MFAP4 MSN FRZB GRB7 VCAN KIF11 MCU ANKRD30A PGK1 POLR3A GNB3 RCN2 GTF2H4 FLNC PI4K2A PAK3 DDX50 PTPRD GALK1 SNRPA FIS1 SH3KBP1 CALU THBS2 GMFG TNC PEX3 SAMD1 ATP5MG AHSG KRT13 AGR2 GEMIN5 CPT2 TNIP2 MCL1 CAVIN3 LGALS1 EIF2S2 SPC24 REEP4 MSI2 DRG1 ALDH4A1 CHAD UTP25 MPST SPAG9 NAA50 HARS2 PLEK2 UBAC1 AP1M1 CTTN PITX3 MYL12A PLS1 PTDSS1 FAF2 ACTN2 PGM1 STAT1 MOB1B SNX9 ANKRD44 MTIF2 ATP2B4 GCDH GIMAP1-GIMAP5 DLAT MBOAT7 OR10A2 PSMD9 AKR7A3 DAG1 CA8 UBP1 ENTPD1 RAB2A SRC SF3B4 MYLK2 DIP2B PARD6G MRPS12 ZNF512 PSMD10 REEP3 CCNL1 FMC1-LUC7L2 PMP2 KIDINS220 TMSB10 RAB24 LMCD1 DES ACTBL2 FRG1 SDF4 SCCPDH FN1 MYLK3 L2HGDH TTC4 MTMR12 FMNL1 MRPL44 OSBPL5 PKP4 DOCK10 ACTG2 INTS13 SYNPO2 MTFR1L ALOX15B ALB TAP2 KANK2 VASN EMILIN2 SLC67A1 SLC2A1 ICAM1 C9 SKIC2 TANC1 MINK1 SNTB1 PPP1R9B SEC23IP VWA5A TGM3 CRP VTN SPINK5 RNF20 ERG28 VTI1B CCDC134 SPRR3 SERPINA1 GZMM RAB27B MED15 DBN1 DNAJC5 MUC1 BCAT2 PIK3CA SLC12A7 TSPYL1 ORM2 SYNM COL15A1 PI15 SERPINH1 SACK1B ELMOD2 CTPS1 NUDCD2 RAB6D PSMB4 HLA-DRB3 DGLUCY GRK2 PARVB EPX AKR1B1 MIEN1 MTHFD1L LARP4B CHL1 FGD4 CDC42EP5 PLCG1 PSMB7 CYBB AURKB ARHGAP29 SETD1A FKBP8 CACTIN INPPL1 MMAB RAB30 CLPTM1L RBM10 PPIC TBL1Y HNMT GUSB PRDX5 PGLS DNAJC17 RPIA SLC1A3 ELAC2 GYS1 ZNF207 VPS35L TRADD FOXK1 RAD21 LIN7A RELL1 GPAA1 BPHL SH3BGRL ATP6V1B1 SNRPC FLT4 RPL3 ATP6V1H BRAT1 JUNB CLSTN1 TFCP2 ITCH VPS37B GSDME KRT17 MOCOS GRSF1 AFM PPP5C KRT73 RABL6 WWP2 PPAN-P2RY11 PANK4 SCAMP4 TXLNA HBD S100A6 LAMA4 ARHGEF12 NF1 ZFAND6 MYO1F KDM1A NOMO2 SH3GLB1 STEAP4 PAXBP1 TGFBI RAB3GAP2 RBBP7 FBLN1 RECQL MRPS28 PLAU DHODH RNASE2 SNAP91 AXL MMP10 HMCES RPS6KA5 GPX3 MUC2 TRAF6 SENP3 KPNA3 MYLK4 NDUFS4 MYH9 CDH3 STX11 ITIH3 AKAP1 KDR DSC2 DDX60 H3-3B SMARCC1 KPNA5 RELCH ATAD1 RAB3D ACP3 RBM8A ALOX15 HSPA12B CP WNK2 CLC TXNDC17 STX12 UAP1L1 ACTN1 MYADM HGH1 MPDU1 HPCA LCP2 SPCS3 PXDN SNAP29 TPM2 RARRES1 CARS2 ORM1 U2AF1L4 ZNFX1 AK2 MOV10 WARS1 MAP4K4 SFPQ MOB4 PRR15 FABP4 NT5DC3 PDHA1 HEBP1 BAZ1B THEMIS2 NLK EXOC1 FKBP3 PITHD1 RFC2 DPP4 RPL7A ACSL5 SELENOT CHMP5 FAM162A SFXN3 APP EXD2 HPCAL1 ARHGEF17 MYL6 FAF1 CTNNAL1 PPP1CB ANPEP DAPL1 COX5A TOX4 RBM26 GFUS TRIM26 MUC5AC RAB32 PGD JMJD7-PLA2G4B SCN11A P4HA2 IDUA TBC1D15 CSTF3 ACOT7 PON2 PIGG PFN1 CNN1 ARMC8 CBR4 MIOS ACAT2 MMP1 KPNB1 STAU2 PBX2 POR GBP1 COPE NALCN LUC7L2 AHSP PDCD2L PPP1R3D TRIM3 VWA1 CMPK2 JMJD6 YIPF3 CLNS1A TTC22 DUT DENND2B PTPN11 CNOT2 SCP2 SEMA4B RGS19 COG2 PTGES EPCAM EIF1AY PEDS1-UBE2V1 APOL3 TMED2 STRIP1 BNIP1 EIF2AK2 TPM1 TGM2 IGF2BP2 DNAJC11 MYH8 MAP3K5 APOC2 SERINC5 CD55 SDC1 CASP6 SFRP1 SERPINF2 HTT RDH10 CNN3 POLR2E PDGFRA SERPINC1 LAMC2 KDSR DOK2 TPM3 ALDH1B1 AMDHD2 BNIP2 CDH11 USP34 EMILIN3 C4BPB RNF181 COL5A2 SERPINE2 BCKDK SLC20A2 ACP5 SFSWAP ABHD16A SIRPA FYN ITGB1 ALDH1A2 CSRP1 CCDC9 CLIC3 PTPN6 PDCD4 CD2BP2 RPS21 MUC16 TPSD1 ITIH4 PSMC6 ATP6V1C1 LDHA PLCH2 LDB3 WDR82 CTTNBP2NL NDUFA2 VPS4A CDKN2C ATP13A1 FLT3 LPP MOB2 TRABD CTSC OAS3 NECTIN1 PIGR IMPA1 DNM3 NOL6 MICAL3 TP53RK ADD1 PSAT1 ATP2B3 TDRD7 WDR12 SNX6 PTBP2 ESYT1 GCLC NOMO3 EIF2B5 UBE2V2 CAPRIN1 ASRGL1 HADH DUSP3 CDC50B PDLIM5 PPAT ARMC10 MYH11 PPP1R21 COCH SWAP70 COG5 APOBEC3B NCOR2 MYL12B DPEP1 PLXDC2 ACTC1 OGN FRMD8 HBA1 ATP6V1G1 LIMCH1 EXOSC7 MT-ND4 RPL32 AUH C1R RBP1 PDLIM4 PYCR1 SPTBN4 FLNA MRPL58 SCFD1 APOBEC3A_B GALC TAGLN LSP1 RAB21 PTGIS DHX38 LCN1 NOMO1 OCLN GTF2F1 HSPA13 LDHAL6B PIK3R1 RSRC1 UBL7 THBS3 ENO3 MAP1S H1-3 SMNDC1 ASAH1 TBL1X TSR1 DNAJB9 KRT9 CELSR2 PRPF31 MSH2 MAPK3 PPIAL4G DCAF11 TRIR ACTA1 TNS1 MTHFD2 COL3A1 NFKB2 EML3 UBLCP1 SUMF1 GIT2 PMM1 ENDOU PCMT1 MED1 ADH4 CTSG PSAP HINT3 SLC3A2 VRK1 UNC13D ALG1 EARS2 HNRNPA0 MRPL28 ANGPTL1 PGLYRP2 ATP1B1 PPIL3 ACTN3 PSMD5 OPTN SAE1 PDCD5 KIF1C MMP14 TAF4 RBP4 HDHD5 DNAJC10 KDM5D PDLIM7 C6orf47 PPAN HMGB3 HADHA ANKRD30B NUDCD1 RPL7L1 PLSCR1 SH3BGRL3 YBX2 HLA-DQA1 CLTA ALG5 UBA6 PGM5 SIRT2 ABLIM1 CCDC127 AIF1 LUC7L RBBP5 PPA2 TRIP6 ACTG1 THOC2 LYPD3
